Paper: PMC3101855
Gene lists read by software from the paper's tables and supplementary files (Rummagene). Names were converted to human gene symbols, whatever the organism studied; row order is not kept.

Column: supp_M110.003020_SOM4.xls-Sheet1-Unnamed_1
Caption: Supplemental Data
Genes (10): APP, DCN, FGFR1, FGFR2, FGFR3, L1CAM, LGI4, MUSK, OPCML, ROBO3
